Paper: PMC6888942
Gene lists read by software from the paper's tables and supplementary files (Rummagene). Names were converted to human gene symbols, whatever the organism studied; row order is not kept.

Column: 13028_2019_493_MOESM2_ESM.docx-0-Gene
Caption: exons of the selected genes using Primer3 [7] (for primer sequences, see Additional file **2**)  Additional file 2. Primer sequences
Genes (13): ACTB AR BMP15 BMPR1B CATSPER1 CD9 ESR1 ESR2 GDF9 PRM1 PTGS2 SRD5A2 ZP3
